Gene lists read by software from the paper's tables and supplementary files (Rummagene). Names were converted to human gene symbols, whatever the organism studied; row order is not kept.

Genes (7): BRIP1, CFH, DOCK11, GJC2, IKZF2, MECOM, WRAP53
Column: Table1.XLSX-Ark1-Unnamed_8

Paper: PMC11445036
